Paper: PMC5831850
Source: Rummagene, which extracts columns of genes from supplementary tables. Genes are given as human symbols even where the study used another organism, and not in the table's order.

Column: OMCL2018-7293861.nxml--Gene_symbol
Caption: of the key enzymes of oxidative phosphorylation via deacetylation, thereby regulating mitochondrial energy metabolism (**Table 1**)  Known targets of SIRT3 and functionPPIDACADLHMGCS2ACSS2OTCGLUD1MRPL10NDUFA9Succinate dehydrogenase complex, subunit A, flavoproteinF1F0-ATPase subunit αIDH2FOXO3aSOD2OPA1X-ray repair cross-complementing 6 (Ku70)
Genes (11): OTC, NDUFA9, ACADL, MRPL10, GLUD1, HMGCS2, SOD2, OPA1, IDH2, ACSS2, PPID
